Paper: PMC5025205
Source: Rummagene, which extracts columns of genes from supplementary tables. Genes are given as human symbols even where the study used another organism, and not in the table's order.

Column: pone.0162598.s003.docx-0-Gene
Caption: dogs [13], and succinate dehydrogenase complex (SDHA) and phosphoglycerate kinase 1 (PGK1) in sheep (**S1 Table**)  Ovine housekeeping gene primer sequence, amplicon length, real time PCR efficiency and regression coefficient.Determination of most stable housekeeping genes used for use with real-time quantitative reverse transcriptase polymerase chain reaction (RT-qPCR) assays in ovine kidney. Real time quantitative reverse transcriptase polymerase chain reaction assays were run as described in the Materials and Methods using the following primer pairs.(DOCX)  Click here for additional data file
Genes (8): ACTB HMBS PGK1 RPL19 RPLP0 SDHA TUBB2A YWHAZ
